Paper: PMC12859194 (part 2 of 2)
Source: Rummagene, which extracts columns of genes from supplementary tables. Genes are given as human symbols even where the study used another organism, and not in the table's order.

Column: mmc7.xls-IHD_T2DM_vs_nonIHD-Gene_name
Genes (2134): A1BG, AARS2, ABCA2, ABCA5, ABCB1, ABCB5, ABCC11, ABCC9, ABCD1, ABCD3, ABCE1, ABHD10, ABHD13, ABHD16B, ABHD17A, ABHD4, ABHD8, ABRACL, ABTB1, ABTB2, ACAP2, ACBD5, ACER2, ACOD1, ACP4, ACSL3, ACTL6A, ACTR2, ADAM10, ADAM17, ADAM8, ADAMTS15, ADAMTS17, ADAMTS5, ADCK5, ADCY5, ADD3, ADGRB2, ADGRB3, ADGRG5, ADGRL4, ADM, AEBP2, AFG2A, AGFG1, AGMO, AIF1L, AIFM3, AIM2, AKAP11, AKAP19, AKAP7, AKAP8L, AKT1S1, AKT2, ALDH5A1, ALDH6A1, ALDOC, ALG10, ALG10B, ALG11, ALG12, ALG9, ALK, ALKBH6, ALKBH8, ALPK2, AMBRA1, AMIGO1, AMIGO2, AMOT, AMPD2, AMPD3, ANAPC2, ANGEL2, ANGPTL1, ANK3, ANKEF1, ANKMY1, ANKRD13D, ANKRD33, ANKRD61, ANKRD9, ANKS1A, ANO10, ANOS1, ANTKMT, ANXA3, AP1M1, AP2A1, AP5M1, AP5Z1, APBA2, APC2, API5, APOB, APOE, APOOL, APPBP2, AQR, ARHGAP17, ARHGAP27, ARHGAP29, ARHGAP33, ARHGAP42, ARHGEF10L, ARHGEF19, ARHGEF26, ARHGEF4, ARID3B, ARID3C, ARID4A, ARL1, ARL13B, ARL5A, ARL5C, ARL6, ARL6IP6, ARMC1, ARMC10, ARMC2, ARMC5, ARMC7, ARMCX3, ARMH3, ARMS2, ARPC5, ARRDC1, ASAH2, ASAP2, ASB16, ASB6, ASB9, ASMTL, ASPHD1, ATAD1, ATAD3B, ATF2, ATG12, ATG2A, ATG4D, ATG5, ATL1, ATL2, ATL3, ATM, ATP13A1, ATP1A2, ATP2B1, ATP5F1D, ATP6AP2, ATP6V0A2, ATP6V0C, ATP6V0E2, ATP6V1A, ATP6V1C2, ATRX, ATXN7L3B, AWAT2, AXIN2, B4GALT7, BAD, BAG3, BAIAP2, BAIAP2L2, BATF, BBC3, BBLN, BBOF1, BBS2, BBS7, BCAP29, BCAR1, BCKDHB, BCKDK, BCLAF1, BDNF, BEX5, BIRC2, BLMH, BLOC1S5, BLOC1S6, BMP8A, BMPER, BNIP2, BOLA2B, BOP1, BORCS6, BPI, BRAT1, BRD7, BRF1, BRI3BP, BRME1, BRMS1L, BRSK1, BSCL2, BTBD10, BTBD2, BTK, BTN3A1, BZW1, C10orf95, C11orf52, C11orf68, C11orf91, C14orf180, C16orf86, C17orf107, C18orf54, C19orf25, C19orf47, C1QL1, C1QTNF1, C1QTNF2, C1QTNF5, C1orf52, C22orf31, C3orf70, C4orf36, C5orf15, C5orf22, C6, C6orf120, C8orf44-SGK3, CAB39, CABIN1, CACNA2D2, CACNB1, CACTIN, CALCOCO1, CALHM5, CALM2, CALML3, CAMK1D, CAMK2B, CAMSAP2, CAND1, CANT1, CANX, CAPN1, CAPN10, CAPN7, CAPZA3, CARD19, CARNMT1, CASP10, CASP6, CASQ1, CAST, CASTOR2, CATIP, CATSPER3, CAV2, CBFB, CBLN1, CBLN4, CCDC126, CCDC157, CCDC186, CCDC24, CCDC50, CCDC68, CCDC74B, CCDC85B, CCDC88A, CCDC88B, CCDC90B, CCDC91, CCNC, CCNYL1, CCP110, CCR10, CCS, CD164, CD247, CD276, CD2AP, CD40, CD44, CD46, CD47, CD55, CD58, CDC23, CDC40, CDC50A, CDC73, CDCP2, CDH18, CDH23, CDIPT, CDK17, CDK5R1, CDK6, CDKL1, CDV3, CEBPG, CENPB, CENPC, CENPT, CEP120, CEP135, CEP290, CEP41, CEP43, CEP57, CEP72, CEP78, CEP83, CEP85L, CEP97, CETN3, CFAP119, CFAP157, CFAP57, CGGBP1, CGRRF1, CHAF1A, CHD1L, CHGB, CHIC1, CHM, CHML, CHMP2B, CHMP6, CHPF, CHRNA7, CHRND, CHRNE, CHST1, CHST12, CHST14, CHST9, CHUK, CIB2, CIMAP3, CIMIP5, CISH, CLASRP, CLDN12, CLDN3, CLIC4, CLINT1, CLK1, CLK3, CLN5, CLOCK, CMPK1, CMPK2, CMTM1, CMTM6, CNEP1R1, CNIH3, CNKSR2, CNOT6, CNOT6L, CNTFR, CNTN4, CNTNAP3, CNTNAP3B, CNTNAP4, COBLL1, COG7, COMMD8, COPE, COPS7B, CORO1C, CORO6, CPA5, CPE, CPEB3, CPLX2, CPLX3, CPN2, CPO, CPS1, CPSF1, CPSF2, CPSF4, CRACR2B, CREB1, CRIP1, CRNKL1, CROT, CRTC2, CRYM, CSF3, CSF3R, CSKMT, CSMD1, CSMD3, CSNK1A1, CSNK1G2, CST7, CTNND1, CTSF, CTSO, CUL3, CUL5, CXCR1, CXXC1, CYB5R4, CYB5R5, CYCS, CYP2U1, CYP4A22, CYP51A1, CYTH2, CYYR1, DACH1, DACT2, DALRD3, DAND5, DAPK3, DARS1, DBT, DCAF10, DCAF15, DCAF17, DCAF7, DCP2, DCST1, DCUN1D4, DDC, DDHD1, DDX18, DDX21, DDX41, DDX52, DEAF1, DEDD2, DENND1B, DENND2B, DENND4C, DENR, DFFB, DGKZ, DHPS, DHX30, DHX35, DHX9, DICER1, DIMT1, DIO3, DIPK1B, DKK2, DKK3, DLD, DLEU7, DLG3, DLG4, DLX3, DMAP1, DMWD, DMXL1, DNAAF19, DNAAF5, DNAI4, DNAJB14, DNAJB9, DNAJC10, DNAJC2, DNAJC21, DNAJC6, DNM2, DPF2, DPH5, DPM1, DPP7, DPP8, DPY19L1, DPY19L4, DR1, DRAM1, DRG2, DSCC1, DSG1, DTHD1, DTWD2, DTX3, DTX3L, DUS3L, DUSP5, DYDC2, DYNLT5, DYRK1B, DYRK2, DZIP1L, DZIP3, E4F1, ECHDC1, ECT2, EDC4, EDEM3, EDRF1, EEA1, EEF1AKMT2, EFCAB10, EFEMP2, EFHD2, EHHADH, EHMT1, EHMT2, EIF1AX, EIF2AK2, EIF4E, EIF4E3, EIF4EBP3, ELFN1, ELL, ELL3, ELMOD2, EMC10, EMCN, EME2, EML5, EN2, ENGASE, ENPP1, ENPP4, ENTPD3, ENTREP1, EPG5, EPHB1, EPN1, EPN3, EPOR, EPRS1, EPS8, EPSTI1, ERAP1, ERBB2, ERBB3, ERI1, ERICH2, ERMP1, ERO1A, ERP44, ESYT2, ETFBKMT, ETNK1, EVA1B, EVL, EXOC5, EXOC6, EXOC7, EXOG, EXOSC3, EXPH5, F5, FAAH2, FAAP100, FAAP20, FAM110A, FAM110B, FAM120AOS, FAM135A, FAM170A, FAM171A2, FAM174C, FAM177B, FAM199X, FAM216B, FAM221A, FAM222A, FAM228A, FAM25A, FAM3C, FAM53B, FAM76A, FAM91A1, FANCB, FAR1, FAR2, FASTKD3, FATE1, FBLIM1, FBN2, FBXL12, FBXL14, FBXL15, FBXL18, FBXL3, FBXL6, FBXL8, FBXO11, FBXO22, FBXO36, FBXO44, FBXO45, FBXW5, FCF1, FCGBP, FCRL3, FCRL6, FER, FERMT1, FERMT2, FGF2, FGF7, FGFR1OP2, FGFR4, FGR, FHDC1, FHL2, FHL5, FHOD1, FIG4, FIGNL1, FILIP1L, FIZ1, FKBP7, FKBP8, FKRP, FKTN, FLACC1, FMNL1, FMO4, FOXD4L3, FOXN2, FOXN3, FOXP3, FOXQ1, FRMD4B, FRMD7, FRS3, FST, FUNDC1, FUOM, FXYD1, FZD10, FZD2, FZD4, FZD6, G2E3, G3BP1, G3BP2, G6PC2, G6PC3, GABBR1, GAL3ST3, GALNT15, GAR1, GARIN4, GARIN5A, GARNL3, GART, GAS6, GAS7, GATA4, GBP3, GCC2, GCFC2, GCG, GCM2, GCNA, GCNT1, GDI1, GEM, GFAP, GGA1, GGNBP2, GIGYF1, GIMAP4, GIMAP6, GINS2, GIPC1, GIPC2, GIT1, GJA3, GJC2, GK5, GLCE, GLDN, GLI4, GLIPR1, GLIPR2, GLIS2, GLMN, GLS, GLT1D1, GMCL1, GMEB2, GMFB, GNAI1, GNAQ, GNB2, GNG13, GNLY, GNPNAT1, GNRH2, GOLGA4, GOLGA6L1, GOLGA7B, GOLM2, GOLT1B, GOPC, GP1BB, GPAA1, GPC5, GPD2, GPHRB, GPM6B, GPR108, GPR137, GPR150, GPR61, GPSM2, GPSM3, GRAMD1A, GRAMD1C, GRIN1, GRK2, GRK6, GRM8, GSKIP, GSPT1, GSTCD, GTF2A1, GTF2H2, GTF2H2C, GTF3C3, GTPBP10, GTPBP8, GUCA1B, GUCY1A2, GUF1, GUK1, GXYLT1, GZMH, H1-1, H1-10, H1-4, H2AX, H2BC26, H3-4, H3C1, H3C10, H3C14, H3C15, H4C11, H4C12, H4C16, H4C4, HACD3, HACD4, HAGHL, HAND2, HAPSTR1, HAUS3, HBD, HDAC1, HDAC10, HDAC5, HDAC8, HDHD2, HEATR1, HECTD2, HEPH, HEPHL1, HES4, HES5, HEXIM2, HEY1, HGS, HID1, HINT3, HJV, HK1, HKDC1, HLA-DOA, HLA-DQA1, HLA-DQA2, HLA-DQB1, HLA-DRB1, HLF, HLTF, HMGN3, HNRNPA3, HNRNPR, HOXA9, HOXD3, HOXD9, HP1BP3, HPS3, HPS6, HRAS, HSD17B12, HSD17B6, HSDL1, HSF1, HSF2BP, HSF4, HSFX1, HSFX2, HSPA13, HSPB1, HYAL3, HYI, IBTK, ICAM4, ICE1, IFFO1, IFIH1, IFIT2, IFIT3, IFITM10, IFNAR1, IGSF8, IKZF2, IL12A, IL13RA1, IL17RB, IL18RAP, IL1A, IL1R2, IL22RA2, IL24, IL25, IL2RB, IL6ST, IL9, ILF3, IMMP1L, IMPA1, INAFM1, INHBB, INO80B, INPP5E, INPPL1, INSYN1, INSYN2B, INTS1, INTS11, INTS15, INTS5, IPMK, IQCC, IQCK, IQGAP1, IRAK2, IRF2BP1, IRF2BP2, IRF2BPL, IRX4, ISM1, ITCH, ITGA10, ITGAL, ITGAX, ITGB1, ITGB3BP, ITPKA, JADE3, JAM2, JAML, JMJD4, JMJD8, JRKL, KALRN, KCNA1, KCNAB1, KCNH3, KCNJ5, KCNK1, KCNK7, KCNQ1, KCTD12, KCTD9, KDM4A, KDM7A, KDR, KHDRBS3, KIAA0586, KICS2, KIF16B, KIF21B, KIF2A, KIF3A, KIFC2, KIFC3, KITLG, KLF3, KLHL11, KLHL22, KLHL23, KLHL26, KLHL28, KLHL8, KLHL9, KLRC3, KLRD1, KPNA1, KPNA5, KRABD3, KRAS, KRR1, KRT3, KRT76, KRTAP10-10, KRTAP10-5, KRTAP10-7, KRTAP12-2, KRTAP5-8, KTN1, L1CAM, L3HYPDH, LAMB4, LAMP2, LAMTOR4, LANCL1, LARP4, LCA5, LCK, LCORL, LDB1, LDB3, LEPROTL1, LGALS1, LGALS3BP, LGALS8, LGALSL, LHFPL2, LHPP, LIMD2, LIN28A, LIN28B, LIN37, LIN54, LIN7C, LINGO3, LINS1, LIPT1, LLGL1, LMAN1, LMAN1L, LMBRD1, LMBRD2, LMF2, LMTK1, LMTK3, LPCAT2, LPCAT4, LPIN3, LPL, LRATD1, LRATD2, LRIG1, LRP10, LRP3, LRP5, LRP6, LRR1, LRRC14, LRRC17, LRRC24, LRRC41, LRRC46, LRRC57, LRRC58, LRRC66, LRRC8B, LRRC8C, LRRCC1, LRRD1, LSM11, LTB, LTBP3, LTBR, LTN1, LY6G6D, LYRM7, LYSMD3, LZIC, LZTR1, M6PR, MACROD2, MAEA, MAGEB17, MAGT1, MAK16, MALT1, MAMDC2, MAN1C1, MAN2A1, MAN2C1, MANEA, MAP1LC3A, MAP1S, MAP2, MAP2K7, MAP3K10, MAP3K15, MAP3K2, MAP3K4, MAP3K7, MAP4K5, MAPK12, MAPK14, MAPK6, MAPK8, MAPK8IP1, MAPK8IP3, MAPK9, MARK2, MARK4, MBD4, MBLAC2, MCCC2, MCM5, MCM7, MCMBP, MCOLN1, MCOLN3, MDM2, MECOM, MED15, MED16, MED26, MEIOC, MEPCE, METAP1D, METRN, METTL14, METTL22, METTL26, METTL4, METTL6, METTL8, MEX3C, MFAP3, MFAP3L, MFAP5, MFN1, MFRP, MFSD12, MFSD6, MGAT4A, MGAT4B, MIA2, MICU2, MICU3, MIEF2, MIER3, MIGA1, MIMS1, MINDY2, MINK1, MIS12, MKLN1, MMGT1, MMP1, MMP15, MMP17, MMP25, MMS22L, MMUT, MOB1A, MOB1B, MORC3, MOSMO, MOXD1, MPHOSPH6, MPHOSPH9, MPND, MPPED2, MRAP, MROH2B, MRPL19, MRPL35, MRPL55, MRTFA, MSH2, MSH6, MT1H, MTMR12, MTMR14, MTMR7, MTRR, MTX3, MUC19, MUC2, MUC6, MVD, MXD4, MYBBP1A, MYBPC3, MYCT1, MYH1, MYO16, MYO1B, MYO1F, MYO1G, MYOG, MZT1, N4BP2L2, NAA15, NAA30, NAA50, NAALAD2, NAB1, NADK2, NAGS, NAPEPLD, NATD1, NAV3, NBEA, NBEAL2, NBN, NCALD, NCDN, NCKIPSD, NCOA2, NDC1, NDNF, NEBL, NEDD1, NEGR1, NEMF, NETO1, NEURL1, NEUROG2, NFYC, NGLY1, NHLH2, NHLRC3, NHLRC4, NINJ1, NIPA1, NIPA2, NIPSNAP3A, NIPSNAP3B, NKG7, NKIRAS1, NKX2-5, NKX3-1, NLRP6, NLRP7, NLRX1, NME3, NME4, NME7, NMI, NMUR1, NODAL, NOL10, NOL11, NOS1AP, NOX3, NOXA1, NPDC1, NPEPL1, NPEPPS, NPY1R, NR1D1, NR1H2, NR3C1, NRAS, NRG2, NRIP1, NRIP3, NRM, NRTN, NSL1, NT5C, NTN4, NTNG2, NTSR1, NUBP2, NUCB1, NUCKS1, NUDCD1, NUDCD2, NUDT12, NUDT21, NUDT6, NUFIP2, NUP155, NUP160, NUP43, NUP58, NUP62, NUP62CL, NXF1, OAS2, OBSL1, OGFR, OGFRL1, OPA1, OPHN1, OPLAH, OPN1MW, OPN1MW2, OR2T33, OR4K15, OR4N4, OR51E1, OR52D1, OR5K1, OR5V1, OR6K6, OSBPL8, OSGIN2, OTUB1, OTUD4, OTUD5, OXNAD1, OXSR1, P2RX5, P2RY14, P3H2, P3H4, P4HTM, PABIR1, PABPC5, PABPN1L, PACRGL, PACS2, PACSIN1, PAFAH1B1, PAFAH1B3, PAGE2B, PAGR1, PAICS, PAK2, PAK4, PALMD, PALS1, PANX2, PAOX, PAPLN, PAPOLG, PAQR3, PAQR8, PAQR9, PARP10, PARVA, PAWR, PAX2, PBDC1, PBXIP1, PCBD2, PCF11, PCGF2, PCIF1, PCMTD2, PCNP, PCP4, PCYOX1, PDCD1, PDCD6IP, PDE10A, PDE11A, PDE12, PDE4D, PDE5A, PDGFC, PDLIM2, PDLIM3, PDS5A, PDS5B, PEAK3, PELI1, PELI3, PEX14, PEX16, PGAP6, PGF, PGLS, PHACTR2, PHF10, PHF6, PHKA1, PHLDB3, PHOSPHO1, PI4KB, PIBF1, PICK1, PIERCE1, PIERCE2, PIGK, PIGN, PIGQ, PIGX, PIK3C2A, PIK3C3, PIK3IP1, PIK3R2, PIN1, PIN4, PITPNM2, PJA2, PKN2, PLA2G12A, PLA2G6, PLAAT5, PLCD1, PLD3, PLEKHA8, PLEKHB2, PLEKHG1, PLEKHH3, PLEKHM2, PLP1, PLS3, PLSCR1, PLXNA3, PLXNB3, PMFBP1, PMP2, PMS1, PNKP, PNLDC1, PNPLA6, PNPLA7, PNPLA8, PNPT1, POC1A, PODXL2, POFUT3, POLR3B, POLR3G, POR, PORCN, POU2AF3, POU4F1, PPARD, PPFIA3, PPIAL4A, PPIAL4D, PPIAL4G, PPIG, PPIL6, PPM1A, PPM1M, PPP1R12A, PPP1R1B, PPP1R35, PPP2R1A, PPP3R1, PPP4R2, PPP4R3B, PPP6R3, PPY, PRAF2, PRCC, PRCD, PRDM4, PRF1, PRKAR1B, PRKCD, PRKCI, PRKD3, PRMT3, PROK1, PROK2, PROSER3, PRP4K, PRPF18, PRPF38A, PRPF40A, PRR14, PRRC1, PRRG1, PRRG4, PRRT3, PRRT4, PRSS53, PRSS8, PRXL2B, PRXL2C, PSD, PSEN1, PSIP1, PSKH1, PSMD5, PTAR1, PTCHD3, PTGR1, PTGR3, PTK2, PTOV1, PTP4A3, PTPN12, PTPRB, PTPRN, PTPRZ1, PTRH1, PTX4, PUDP, PUM2, PUS10, PUS7L, QKI, QRFP, QSOX1, QTGAL, QTRT2, RAB10, RAB11A, RAB11B, RAB11FIP1, RAB11FIP2, RAB11FIP3, RAB14, RAB18, RAB22A, RAB26, RAB2B, RAB3GAP2, RAB40C, RAB6C, RAB8B, RABIF, RAD50, RADX, RALGPS2, RAMP1, RANBP3, RANBP6, RAP1GAP, RAP2C, RARA, RASA2, RASA3, RASAL3, RASD1, RASD2, RASSF5, RASSF8, RAVER1, RB1, RB1CC1, RBAK, RBCK1, RBL1, RBL2, RBM10, RBM15B, RBM41, RBM42, RBM8A, RBPJ, RBPJL, RC3H2, RCAN3, RCN1, RDM1, REEP1, REEP3, REEP5, RESF1, REX1BD, RFK, RFLNA, RFX1, RGMA, RGPD1, RGPD2, RGPD3, RGPD4, RGPD5, RGPD6, RGPD8, RGS11, RGS3, RGS5, RHBDD2, RHBDD3, RHNO1, RHOB, RHOT2, RIDA, RIF1, RLF, RNASEH2C, RNF125, RNF126, RNF133, RNF138, RNF144B, RNF145, RNF166, RNF17, RNF31, RNF44, RNMT, RNPEPL1, RO60, ROBO3, ROGDI, ROPN1, RORA, RP1L1, RPAP3, RPE, RPF2, RPGRIP1, RPH3AL, RPIA, RPP30, RPS6KA3, RPS6KA4, RPS6KA5, RPS6KB1, RPS6KB2, RPUSD1, RRH, RRM2B, RSAD2, RSBN1, RSBN1L, RSRC2, RTL8C, RTN2, RTP4, RUFY4, RUSF1, RUVBL2, RXFP4, RYBP, S1PR4, SACM1L, SAMD10, SAMD8, SAMD9L, SAMHD1, SANBR, SAR1A, SATL1, SAXO6, SBNO1, SBSN, SCAF1, SCAF11, SCAI, SCAMP1, SCAMP5, SCAND1, SCAND3, SCARF2, SCN1A, SCN9A, SCRN2, SCRN3, SCX, SDCBP, SEC22C, SEC23IP, SEC62, SEH1L, SEL1L, SEL1L3, SELENOI, SELENOO, SEMA4B, SEMA4D, SEMA4G, SEMA6C, SENP7, SERAC1, SERBP1, SERINC1, SERPINA1, SERPINI2, SESN1, SESN2, SESTD1, SETD9, SF3A2, SF3B4, SFMBT2, SGCA, SGK3, SGPP1, SGSM2, SGSM3, SGTA, SH2B2, SH2D1B, SH2D4A, SH2D5, SH2D7, SH3BGRL, SH3GL1, SH3GLB2, SHC2, SHD, SHISA4, SHISA8, SHISAL2B, SHPK, SIN3B, SIPA1L2, SIRT6, SIX5, SKIDA1, SKOR1, SLC11A1, SLC12A2, SLC12A4, SLC14A1, SLC16A5, SLC16A7, SLC17A5, SLC17A8, SLC18A2, SLC19A2, SLC22A3, SLC22A6, SLC23A3, SLC25A15, SLC25A24, SLC25A30, SLC25A32, SLC25A36, SLC25A40, SLC25A46, SLC25A6, SLC2A4RG, SLC30A4, SLC30A5, SLC30A6, SLC35A3, SLC35B3, SLC35E2B, SLC35E4, SLC35F5, SLC35H1, SLC38A1, SLC38A2, SLC39A13, SLC39A2, SLC39A4, SLC40A1, SLC43A1, SLC43A2, SLC45A3, SLC46A3, SLC4A3, SLC4A4, SLC5A1, SLC5A2, SLC5A7, SLC66A2, SLC66A3, SLC6A15, SLC6A17, SLC9A5, SLF1, SLF2, SLITRK2, SLITRK6, SLX1A, SLX1B, SMAD2, SMAD4, SMAD5, SMARCAD1, SMC4, SMC5, SMIM13, SMIM8, SMNDC1, SNAI3, SNAP47, SNAPC3, SNRNP48, SNX16, SNX21, SNX25, SOAT1, SOCS1, SOCS4, SOCS5, SOD2, SOD3, SOS2, SPA17, SPAST, SPATA7, SPCS3, SPDL1, SPHK2, SPINDOC, SPMIP6, SPN, SPOPL, SPRED1, SPRING1, SPRN, SPRR2F, SPSB2, SPTLC2, SPTSSA, SRD5A3, SREK1IP1, SRP54, SRPK3, SRRM3, SRSF1, SRSF10, SRSF7, SSH3, SSR1, SST, SSTR1, ST3GAL2, ST8SIA6, STAG2, STAM2, STARD3, STARD5, STAU2, STK11, STK38, STOM, STRN4, STS, STT3B, STUB1, STX12, STX7, STYX, STYXL1, SUGP1, SUPT5H, SUZ12, SYMPK, SYNCRIP, SYNGR2, SYNGR3, SYT4, SYT6, TAC4, TACC3, TACR1, TADA2A, TAF1A, TAF6, TAF6L, TAGLN2, TANK, TASOR, TASOR2, TATDN3, TBC1D10C, TBC1D12, TBC1D17, TBC1D19, TBC1D23, TBC1D9, TBKBP1, TBL3, TBPL2, TBX1, TBX21, TCEA2, TCEAL8, TCEAL9, TCF25, TCF3, TCIRG1, TCP11L2, TDRD1, TEAD1, TEAD3, TEK, TELO2, TEPSIN, TESK1, TESPA1, TFAM, TFAP4, TFEB, TFF3, TFPI, TGFB1, TGFBI, TGFBR1, THAP2, THNSL1, THOC2, THOC3, THRA, THUMPD1, TIGAR, TIGD4, TIGD5, TIGD7, TIPARP, TIPE2, TIPE3, TKT, TLDC2, TLE2, TLR4, TM2D1, TM2D2, TM6SF2, TM9SF2, TM9SF3, TMA16, TMC8, TMED7, TMEM106B, TMEM11, TMEM115, TMEM121, TMEM123, TMEM129, TMEM135, TMEM150A, TMEM151B, TMEM160, TMEM168, TMEM170A, TMEM175, TMEM181, TMEM184C, TMEM192, TMEM198, TMEM238, TMEM240, TMEM255B, TMEM259, TMEM26, TMEM260, TMEM267, TMEM33, TMEM39B, TMEM41A, TMEM41B, TMEM50B, TMEM86B, TMEM87A, TMEM8B, TMOD2, TMOD3, TMPO, TMTC3, TMTC4, TMX1, TMX3, TNF, TNFSF9, TNK1, TNKS2, TNNI2, TNPO1, TOMM70, TOP1, TOR1AIP2, TOR4A, TP53I13, TPGS1, TPPP, TRA2B, TRABD, TRADD, TRAM1, TRAPPC13, TRAPPC3L, TRAPPC8, TRAPPC9, TREML4, TRHR, TRIB2, TRIM13, TRIM28, TRIM3, TRIM59, TRIM62, TRIM63, TRIM8, TRIP11, TRMT10C, TRMT13, TRMT2B, TRMT5, TRNT1, TROAP, TRPM2, TRPV3, TRPV5, TSC22D4, TSEN15, TSLIG2, TSLIG3B, TSNAX, TSNAXIP1, TSPAN2, TSPAN32, TSPEAR, TTC14, TTC21B, TTLL13, TTYH2, TUBG2, TUT1, TUT4, TUT7, TVP23B, TWF1, TXLNG, TXNDC16, TXNL1, TYK2, TYSND1, TYW3, U2AF1L4, U2SURP, UBA2, UBA5, UBA6, UBALD1, UBALD2, UBAP2, UBE2J1, UBE2K, UBE2V2, UBE2W, UBL3, UBLCP1, UBOX5, UBR2, UBTD2, UBXN10, UBXN11, UBXN2B, UBXN4, UCHL5, UCN, UGCG, UHMK1, UHRF2, ULK1, UNC45A, UQCC6, USF2, USP1, USP11, USP14, USP20, USP33, USP35, USP37, USP45, USP5, USP6, UTP14C, UTP15, UTP18, UTP20, UTP6, UVRAG, VAMP4, VAMP7, VARS2, VAX1, VCF2, VIL1, VMA21, VPREB3, VPS13C, VPS33A, VPS36, VPS37D, VPS51, VPS54, VPS9D1, VSNL1, WASHC2A, WASHC4, WBP1, WDCP, WDFY1, WDR12, WDR13, WDR24, WDR3, WDR36, WDR44, WDR45, WDR55, WDR81, WDR88, WDR89, WDR90, WFDC1, WFIKKN1, WIZ, WRN, WRNIP1, WWC2, XAB2, XIAP, XKR8, XPA, XPO1, XRN1, XYLT2, YEATS4, YES1, YIPF6, YJU2B, YWHAZ, YY1, ZACN, ZAP70, ZAR1, ZBED8, ZBED8L, ZBTB10, ZBTB17, ZBTB20, ZBTB21, ZBTB24, ZBTB26, ZBTB33, ZBTB41, ZBTB42, ZBTB44, ZBTB45, ZBTB7B, ZBTB8A, ZC2HC1A, ZC3H3, ZC3H8, ZCCHC10, ZCWPW2, ZDHHC11, ZDHHC11B, ZDHHC17, ZDHHC21, ZDHHC23, ZDHHC24, ZDHHC8, ZER1, ZFAND1, ZFC3H1, ZFP41, ZFP62, ZFP69B, ZFPL1, ZFPM1, ZFYVE27, ZG16, ZGPAT, ZHX1, ZMPSTE24, ZMYM1, ZNF12, ZNF140, ZNF142, ZNF146, ZNF148, ZNF155, ZNF181, ZNF205, ZNF214, ZNF219, ZNF24, ZNF260, ZNF276, ZNF28, ZNF282, ZNF296, ZNF319, ZNF322, ZNF324, ZNF324B, ZNF335, ZNF33A, ZNF354A, ZNF358, ZNF362, ZNF367, ZNF408, ZNF414, ZNF444, ZNF446, ZNF467, ZNF471, ZNF497, ZNF513, ZNF517, ZNF518B, ZNF566, ZNF571, ZNF574, ZNF579, ZNF580, ZNF594, ZNF598, ZNF600, ZNF605, ZNF611, ZNF616, ZNF628, ZNF638, ZNF644, ZNF654, ZNF658, ZNF664, ZNF668, ZNF675, ZNF677, ZNF678, ZNF69, ZNF696, ZNF697, ZNF724, ZNF728, ZNF736, ZNF746, ZNF76, ZNF764, ZNF770, ZNF771, ZNF775, ZNF777, ZNF780A, ZNF865, ZNF92, ZNF99, ZNHIT6, ZRANB2, ZSCAN10, ZSCAN4, ZSWIM5, ZW10, ZYG11B

Column: mmc7.xls-IHD_T2DM_vs_IHD-ENSG
Genes (376): AARD, ABCB4, ACER1, ACKR1, ACKR2, ADAM9, ADGRE1, ADTRP, AIPL1, ALDH1A3, ALK, ALX1, AMOTL2, AMTN, AOAH, APLP1, APOA5, APOL2, ATP13A5, ATP1B3, ATP6V0A2, AXIN2, AZGP1, BAIAP2, BCL10, BCL2, BDKRB1, BMP15, BMP8B, BOC, BPY2, BPY2B, BPY2C, BRINP3, C1QTNF1, C20orf173, C9orf153, CALCB, CALHM2, CARD19, CARTPT, CBLC, CBR3, CCDC110, CD247, CDC50B, CDX2, CEACAM18, CEP43, CEP78, CERCAM, CETN1, CFAP157, CFAP276, CGB2, CHRFAM7A, CHRNA7, CHST15, CHST2, CLBA1, CLDN24, CLEC11A, CLEC4F, CLPSL2, CNRIP1, CNTN5, COL19A1, CPNE8, CPO, CPXM2, CRYGD, CXCL13, CXCL17, CXCR3, CYP26A1, CYP2A7, DCANP1, DCUN1D3, DEFA6, DEFB130A, DEFB130B, DGCR6, DMC1, DOK1, DYTN, EFHD2, ERCC6L, EVL, FAM110A, FAM170A, FAM177B, FAM221A, FAM25A, FAM47A, FAM47B, FBN2, FBXO2, FERMT1, FGF6, FLVCR2, FMO2, FOXD4, FOXG1, FOXQ1, FREM3, FRMPD1, FSTL1, G6PC2, GABRA6, GALNT18, GDPD2, GGT6, GPER1, GPR108, GPR119, GPR15, GPR153, GPR82, GPRC6A, GPX6, GRM8, GSDMA, GTF2A1L, GYPA, H1-5, H2AC11, H2AX, H2BC4, H4C11, HAS1, HES5, HGD, HILPDA, HLA-DQA1, HLA-DQA2, HLA-DQB1, HLA-DRB1, HLA-DRB5, HLA-G, HMGB3, HOXA11, HOXD4, HPDL, HS3ST5, HSD17B3, HTR3C, IER5, IFIT1B, IGSF5, IL36B, IL38, INSM1, ISM1, ITGA3, ITGB8, KDM4E, KIF5A, KLHL1, KLHL6, KRT14, KRT17, KRTAP1-4, KRTAP11-1, KRTAP19-1, KRTAP2-1, L3HYPDH, LAMC3, LCE2D, LDHA, LHCGR, LHFPL7, LINGO3, LIPH, LMNTD1, LMTK1, LRRC26, LRRC75B, LRRTM1, LYPD3, MAJIN, MAP3K8, MAPK8IP1, MARCO, MCTP1, MIOX, MKX, MLNR, MORC4, MPL, MPZL1, MS4A13, MTHFD1L, MUCL3, MUSK, MVP, MYL11, MYO16, NADK, NFKB2, NHLH1, NINJ1, NKX2-4, NKX6-2, NPDC1, NTN5, ODAPH, ODF1, OLFML2B, OPCML, OR10A5, OR10G7, OR10H3, OR13F1, OR1Q1, OR2H1, OR4C13, OR4M1, OR4M2B, OR4N4, OR51B4, OR51Q1, OR52B2, OR52E8, OR5D16, OR5K3, OR5M10, OR6A2, OR6K6, OTC, OTOA, OTUD1, P3H4, PACC1, PAFAH1B3, PARD6G, PARP4, PAX6, PCDH15, PCP4, PDGFD, PENK, PIK3R5, PJVK, PLA2G4D, PLAC1, PLAT, PLCD1, PLEKHO2, PLXNC1, PNMA1, PODXL2, POR, POU1F1, PRAMEF2, PRB4, PRDM1, PRDM12, PRDM14, PRKCD, PRR23A, PRR36, PRSS23, PSD3, PSPN, PSTK, PTCHD3, PTRH1, RAB11FIP4, RAB27A, RADX, RASAL1, RCN3, RDH16, REEP4, RGS6, RHOF, RIPPLY2, RNF25, RRH, SAMD7, SAXO1, SCGB3A2, SCN10A, SEC14L4, SEPTIN1, SERPINA11, SFRP2, SHISA8, SHISAL2B, SHOX2, SIM2, SLC16A10, SLC16A2, SLC18A2, SLC27A6, SLC35G2, SLC4A1, SLC5A7, SLC6A11, SLC7A11, SLC9A4, SLCO6A1, SLURP1, SMAD9, SMIM21, SNAP29, SNTN, SPACA3, SPATA19, SPP1, SPP2, SPRR1A, SPSB1, SSTR1, SSTR4, STOML1, STOML3, SUSD4, SYT10, SYT15, SYT9, TACR1, TAL2, TAS2R41, TAS2R46, TAS2R7, TCP10L, TEX19, TGM4, THOC3, TIFAB, TIMELESS, TKFC, TKT, TMEM102, TMEM120B, TMEM14A, TMEM225, TMEM39B, TMEM74, TNF, TNFAIP2, TNFRSF10B, TNMD, TOX3, TP53TG3, TP53TG3B, TP53TG3C, TRHR, TRIML1, TSHZ2, TSPAN19, TTF2, UGT1A10, UGT2A1, UGT8, USP17L11, VCAM1, VEGFA, VSIG1, VSTM2B, VWA1, VWA5B1, WBP1L, WDR53, WDR55, WNT8A, XCR1, XKR9, XPA, ZKSCAN3, ZMAT4, ZNF296, ZNF675, ZSCAN16, ZSWIM2

Column: mmc7.xls-IHD_T2DM_vs_IHD-Gene_name
Genes (380): AARD, ABCB4, ACER1, ACKR1, ACKR2, ADAM9, ADGRE1, ADRA2B, ADTRP, AIPL1, ALDH1A3, ALK, ALX1, AMOTL2, AMTN, AOAH, APLP1, APOA5, APOL2, ATP13A5, ATP1B3, ATP6V0A2, AXIN2, AZGP1, BAIAP2, BCL10, BCL2, BDKRB1, BMP15, BMP8B, BOC, BPY2, BPY2B, BPY2C, BRINP3, C1QTNF1, C20orf173, C9orf153, CALCB, CALHM2, CARD19, CARTPT, CBLC, CBR3, CCDC110, CD247, CDC50B, CDX2, CEACAM18, CEP43, CEP78, CERCAM, CETN1, CFAP157, CFAP276, CFAP47, CGB2, CHRFAM7A, CHRNA7, CHST15, CHST2, CLBA1, CLDN24, CLEC11A, CLEC4F, CLPSL2, CNRIP1, CNTN5, COL19A1, CPNE8, CPO, CPXM2, CRYGD, CXCL13, CXCL17, CXCR3, CYP26A1, CYP2A7, DCANP1, DCUN1D3, DEFA6, DEFB130A, DGCR6, DMC1, DOK1, DYTN, EFHD2, ERCC6L, EVL, FAM110A, FAM170A, FAM177B, FAM221A, FAM25A, FAM47A, FAM47B, FBN2, FBXO2, FERMT1, FGF6, FLVCR2, FMO2, FOXD4, FOXG1, FOXQ1, FREM3, FRMPD1, FSTL1, G6PC2, GABRA6, GALNT18, GDPD2, GGT6, GPER1, GPR108, GPR119, GPR15, GPR153, GPR82, GPRC6A, GPX6, GRM8, GSDMA, GTF2A1L, GYPA, H1-5, H2AC11, H2AX, H3C6, H4C11, H4C12, HAS1, HES5, HGD, HILPDA, HLA-DQA1, HLA-DQA2, HLA-DQB1, HLA-DRB1, HLA-DRB5, HLA-G, HMGB3, HOXA11, HOXD4, HPDL, HS3ST5, HSD17B3, HTR3C, IER5, IFIT1B, IGSF5, IL36B, IL38, INSM1, ISM1, ITGA3, ITGB8, KDM4E, KIF5A, KLHL1, KLHL6, KRT14, KRT17, KRTAP1-4, KRTAP11-1, KRTAP19-1, KRTAP2-1, L3HYPDH, LAMC3, LCE2D, LDHA, LHCGR, LHFPL7, LILRA3, LINGO3, LIPH, LMNTD1, LMTK1, LRRC26, LRRC75B, LRRTM1, LYPD3, MAJIN, MAP3K8, MAPK8IP1, MARCO, MCTP1, MIOX, MKX, MLNR, MORC4, MPL, MPZL1, MS4A13, MTHFD1L, MUCL3, MUSK, MVP, MYL11, MYO16, NADK, NFKB2, NHLH1, NINJ1, NKX2-4, NKX6-2, NPDC1, NTN5, NUDT18, ODAPH, ODF1, OLFML2B, OPCML, OR10A5, OR10G7, OR10H3, OR13F1, OR1Q1, OR2H1, OR4C13, OR4M1, OR4M2, OR4N4, OR51B4, OR51Q1, OR52B2, OR52E8, OR5D16, OR5K3, OR5M10, OR6A2, OR6K6, OR6Q1, OTC, OTOA, OTUD1, P3H4, PACC1, PAFAH1B3, PARD6G, PARP4, PAX6, PCDH15, PCP4, PDGFD, PENK, PIK3R5, PJVK, PLA2G4D, PLAC1, PLAT, PLCD1, PLEKHO2, PLXNC1, PNMA1, PODXL2, POR, POU1F1, PRAMEF2, PRB4, PRDM1, PRDM12, PRDM14, PRKCD, PRR23A, PRSS23, PSD3, PSPN, PSTK, PTCHD3, PTRH1, RAB11FIP4, RAB27A, RADX, RASAL1, RCN3, RDH16, REEP4, RGS6, RHOF, RIPPLY2, RNF25, RRH, SAMD7, SAXO1, SCGB3A2, SCN10A, SEC14L4, SERPINA11, SFRP2, SHISA8, SHISAL2B, SHOX2, SIM2, SLC16A10, SLC16A2, SLC18A2, SLC27A6, SLC35G2, SLC4A1, SLC5A7, SLC6A11, SLC7A11, SLC9A4, SLCO6A1, SLURP1, SMAD9, SMIM21, SNAP29, SNTN, SPACA3, SPATA19, SPP1, SPP2, SPRR1A, SPSB1, SSTR1, SSTR4, STOML1, STOML3, SUSD4, SYT10, SYT15, SYT9, TACR1, TAL2, TAS2R41, TAS2R46, TAS2R7, TCP10L, TEX19, TGM4, THOC3, TIFAB, TIMELESS, TKFC, TKT, TMEM102, TMEM120B, TMEM14A, TMEM225, TMEM39B, TMEM74, TNF, TNFAIP2, TNFRSF10B, TNMD, TOX3, TP53TG3, TP53TG3B, TP53TG3C, TRHR, TRIML1, TSHZ2, TSPAN19, TTF2, UGT1A10, UGT2A1, UGT8, USP17L11, VCAM1, VEGFA, VSIG1, VSTM2B, VWA1, VWA5B1, WBP1L, WDR53, WDR55, WNT8A, XCR1, XKR9, XPA, ZKSCAN3, ZMAT4, ZNF296, ZNF488, ZNF675, ZSCAN16, ZSWIM2
